Paper: PMC7064347
Gene lists read by software from the paper's tables and supplementary files (Rummagene). Names were converted to human gene symbols, whatever the organism studied; row order is not kept.

Column: pone.0230025.s009.docx-0-Unnamed_1
Caption: expression (≥ 1-log2 expression relative to control) regardless whether treated with Cu or not (**S4 Table**)  Gene expression analysis of KO cells before and after copper load.Genes related to the Cu, iron (Fe) or lipid metabolism were examined. Cells were analyzed before and after Cu exposure. Log2 gene expression is given relative to parental (WT) cells prior Cu treatment. Mean ± SE is given (n = 3).(DOCX)  Click here for additional data file
Genes (10): ATP7A, VLDLR, SOD1, STEAP3, HEPH, MTF1, EPAS1, LDLR, SLC40A1, ATOX1
